Paper: PMC8387103 (part 1 of 2)
Gene lists read by software from the paper's tables and supplementary files (Rummagene). Names were converted to human gene symbols, whatever the organism studied; row order is not kept.

Column: Table_6.xlsx-cl6-gene_name-cluster_1
Caption: Click here for additional data file
Genes (284): B4GALNT2, TBX3, SCO1, NAT2, MUC4, CPT2, SCG5, KLK4, PHF7, PIGV, SERINC4, CCNJL, MLXIP, EPHB2, BCL2L15, ALDH2, KSR2, C3orf70, RNPEP, HEPACAM2, SLC39A2, ELP2, RETNLB, GATA6, FOXN1, SPMIP5, MLEC, PCSK1, TRIM7, CAPN9, SMAD4, DHRS13, ARHGEF37, IMPA2, RGMB, ARHGEF19, PRXL2A, PAQR8, SHF, SMIM33, MB, C13orf46, RASAL1, CBFA2T3, NPDC1, SAMD5, MTSS1, NPAS1, AKR7A2, CASZ1, EPHA4, SLC5A8, SPINK1, CASP6, DACT2, SLITRK6, NUDT6, COX15, MRPS25, SLC44A3, RAB27B, SLC18A1, VENTX, TNFRSF11A, GOT1, ABHD14B, GSDMB, ELP3, FRAT1, PTPN18, BRME1, CLRN3, TTC19, TMEM254, BEST2, SMIM14, ATOH8, SNORC, RIMS3, MASP2, PPIL2, ABO, INTS10, ECI2, SPINK4, ZNF839, BDH1, URAD, FSIP2, IDH2, EPN2, ABHD14A, SH2D4A, SEMA3F, PTGR3, OSBPL7, USP3, CRACR2A, DGKQ, HPCAL1, WNK4, SLC9A2, SEC31B, NEO1, DMTN, FGFR2, CACNA1B, HMGCS2, DAB2IP, PTGDR, CNTN3, ZNF33B, PPP1R13B, CACNB2, SELENBP1, ST6GALNAC1, FAHD2A, SERPINA1, TCF7L2, PLEKHG3, ACADSB, PTPRF, AGR3, CCAR2, TPSG1, SLC22A23, LRRC26, CKMT1B, C9orf152, SLC16A11, ATP2C2, TMEM141, TIRAP, C10orf95, TTC12, ACSM1, PHLPP1, ASRGL1, ALDH3A2, MANEAL, TXLNA, FYRD1, ALDH1A1, TMEM229B, DENND2D, ALDH1L1, GAREM1, NUDT8, PTGS1, HIP1R, GRIN1, ST14, CYB561D1, SPDEF, SPATA20, NXPE1, CAMK2D, NPW, GALNT8, NPNT, ENTREP2, MED9, PROM2, CCDC125, CLSTN1, BLNK, NHSL3, HNF1B, KAZALD1, ELAPOR1, HID1, GALNT6, ZBTB7C, UVSSA, CHRM1, EPB41L4B, PLA2G4F, ABR, MUC2, FBXO25, AJM1, UNC13B, VWA5A, PLEKHH1, SUCLG2, SDHA, ADH6, RORC, DDB2, HSBP1L1, SERINC2, KCNMA1, PAFAH2, TMEM131, CEP70, MYRF, TLN2, HPN, PEX11A, ANG, GSR, ZBTB42, IQCC, TNFRSF10D, RHBDL3, TMEM125, DGLUCY, ERBB2, KLK3, DHX32, TP53AIP1, ABLIM1, SMPDL3B, SLC16A5, HR, REP15, HES5, KLK1, ZDHHC2, CHP1, LCN15, MRPL43, UGDH, SYTL1, ARHGAP44, HYAL1, CHKA, RASD2, KLK15, MIEF2, GSTO2, KLK12, ENOSF1, CHDH, EGF, LRTOMT, FCGBP, PTGDR2, FAM135B, EPS8L3, FARP2, TMEM61, DNAJC22, PBK, ABCC3, DHRS4, IVD, DAPK2, AFG3L2, SFXN2, ACADVL, FDFT1, CACNA2D2, BCL2, MISP3, VPS4B, IFT140, TMCO4, SPTLC3, MLPH, ZNF552, RAVER2, FAM177B, TXNL4B, ALDH6A1, INTS9, DNAJC12, ME3, ANO7, CA12, KCNV1, SYT13, TSSK3, SPTLC2, CLCA1, SLC16A9, TNK1, SHMT1, RAP1GAP, CLCA2, AGR2, RPH3AL, PIAS2, POU2AF3

Column: Table_6.xlsx-cl6-gene_name-cluster_2
Caption: Click here for additional data file
Genes (374): SRPK1, NECTIN1, ALCAM, GPSM2, MECOM, TRIM68, WARS2, THEM4, MATCAP2, CDK6, CASP2, KRT7, MATCAP1, MARCKSL1, SLC25A27, HNRNPA1, GRAMD1A, DDX31, ASCL2, TTPA, NEK6, SRSF6, ABCA12, SSRP1, ANXA3, CCNI2, TGIF1, SH3TC2, CRAMP1, MSI2, ZMYM4, UBE4B, PFAS, UHRF1, TCN1, SFPQ, SRD5A3, CAPRIN1, TLE1, SPG21, TRIM24, MIX23, CCDC149, PIK3C2B, R3HDML, ENPP3, STT3B, POC1B, KIAA0753, DIAPH2, LRRIQ4, HOXB6, YLPM1, TFB2M, PLEKHB1, NECTIN4, PHKA1, PIGW, MET, ZNRF3, CFTR, COMT, MTCL1, PDCD7, DROSHA, NUF2, PLEK2, FOXA1, MCM5, HMGXB3, SYBU, UBE2Q2, MUC5AC, SAPCD2, ZNF770, FZD3, VWA2, RBM19, TDRD5, PYCR1, GLUL, SLC4A8, RARG, ADAT2, TTC39C, LARP1, ADORA2B, POT1, KCNE3, GMDS, MYB, GPC4, GOLIM4, DACH1, RNF183, LRATD1, CHTF8, SRR, NUDT19, KCNQ1, AMMECR1L, TGFBRAP1, MED24, SERBP1, PRELID3A, TSPAN8, TACC2, CUL7, GPR107, TYMS, WDR90, LRRC36, GTF3C4, TSPAN5, SND1, DAB2, GGH, GRHL2, TUBG1, KREMEN1, UBIAD1, XKRX, SPATA18, ZNF311, CCND2, ARHGEF28, PDIA4, FGFRL1, TPGS2, GPR137C, NOP14, BACE2, HACD3, CAD, DHODH, IL17RB, MTERF2, ITGA6, TMEM231, NUDT13, PGM2L1, RNF32, ZNF195, EFR3B, FANCC, CACNA1C, KLK10, ADH5, KLK7, RCC1, DPH5, ZMYM3, NOB1, TESMIN, FNBP1L, PGAM5, TMEM184B, ESYT1, HOXA9, SPTBN2, THNSL1, KIAA1143, ABCA13, RNF43, NLN, ZNF774, LARS2, RPUSD4, CIT, TSR1, RCC2, RAB15, NAV2, NSUN7, TRA2A, NADK2, NPM1, LDLRAD4, ZNF792, MRAP, TFCP2, PRSS23, PITX2, BRD8, MYBBP1A, AUTS2, AACS, SP5, DUOXA2, SERTAD4, FHDC1, CEMIP, SERPINB1, NEBL, IRX3, ARHGAP26, ESRP2, SMG7, SH3BP4, FAIM, SLC35D4, OXGR1, IL20RA, ZBTB18, SBSPON, CADPS2, PTPN13, HNRNPM, ABCC1, PLA2G4D, RAP1GDS1, GNPNAT1, AXIN2, TMTC2, APCDD1, SMAD6, CPOX, RTL10, EIF3J, GRIN2B, MYCL, ANKH, CARMIL3, GLIS3, TMEM123, WDR77, ONECUT3, CADPS, KLK11, NOTCH1, ZNF22, SOX9, AMOT, MYO1B, POLR2D, HOXB5, SLC7A8, HNRNPA0, ZNF202, CRYM, AXDND1, SLC11A2, ENC1, ALDH1B1, TMEM42, GSPT2, PLCB4, NETO2, SLBP, FAM117B, AADAT, DPH2, SLC28A3, NUP37, WDR31, FASTKD2, PAX9, CD44, MRPS35, KRT17, FBP2, ZSCAN31, NOTUM, APEX1, RCCD1, NEK11, GCLM, NQO1, RANBP17, FAM241B, LIPM, ART3, CDC45, SLC22A11, DAG1, NBEAL2, TMA16, GMPR, PIGP, FERMT1, TLR4, PDIA3, TKT, SPATA12, TMEM71, DNAJA4, BCL9, CYP4X1, ENPP5, L1TD1, TRIAP1, GLCE, YBX3, TRIT1, MRPL9, VANGL1, POLR1A, IRF2BP2, REPIN1, VEZF1, ARFGEF3, TMCO6, AP2B1, SEH1L, ABCC5, LGR5, NKD1, NCOA5, GEMIN4, TOB2, ADAM32, MSX2, APLF, FASN, MESD, TAMM41, PAICS, STAMBPL1, HES6, TRIM16, SLC35E4, QPCT, PRR19, SORD, RABL2B, SLC12A2, TROAP, SHISA6, ZFP90, AOPEP, CCL24, ADGRG1, NYNRIN, TCF20, SUPT4H1, TLCD3A, PKM, CEP55, ZNF69, C2orf15, APIP, PTMA, MSX1, ALDH7A1, KLHL3, CDKL5, ATG14, UNC119B, DRC4, DUOX1, AFAP1, SLC38A4, LRRC59, REPS2, ZNF84, GPT2, DUOX2, EPHB3, PATZ1, METAP1D, SMAD9, EARS2, MRAP2, IGFBP2, HSPA5, TFB1M, ADSL, SEMA5A, METTL13, IL17RD, PTPDC1, PRUNE2, DNAL1, CCNO

Column: Table_6.xlsx-cl6-gene_name-cluster_3
Caption: Click here for additional data file
Genes (846): KRABD3, IQCN, FBLN1, GNA11, HLA-DQB1, RARA, C7, SCT, ADCY9, MFAP5, FCRL3, SLC17A1, SLC6A8, TMIGD2, SREK1IP1, MAPK3, CLCA4, TNFRSF13C, PARVG, TEX11, ECRG4, TLR10, LILRB5, LMO4, CD79B, AGXT, PLA2G10, CLEC2B, ZNF536, C8G, DHRS11, PRPH, BTNL3, SCML4, TSPAN11, DCLRE1C, NOVA1, PLEKHF1, FCN1, APBB1, CNTN2, OSR1, CCN5, GPR162, TYROBP, H1-2, NPR1, CD48, INSM1, SLC17A4, SLIT3, PRRT1, CD52, DHRS7C, ARRB2, C1QB, EID2B, CFH, ANO5, OSR2, RASAL3, VAV2, HRCT1, OXCT2, PLLP, TM6SF2, BMP3, MEIS3, CRYBG2, ARSI, SLC20A1, FOS, HLA-DRB1, FAM78A, PRR29, CHGA, NPY, CD37, USP2, RAB7B, PLAC9, PLEKHO2, VIPR2, ATP1B2, TMIGD1, CORO1A, LIMS2, DEFB1, VIP, IL10RA, GDPD2, EBF1, WSCD1, CERK, RNF152, PRKG2, PI16, SNCG, TGFBR3L, NRXN2, C1QTNF7, LGALS9C, GYPC, HYCC1, SARDH, FGD3, CCL3L1, ACER3, GNG7, LAIR1, VSIG4, EHD2, PRR33, APOA1, RASGRP3, TRABD2B, SGCA, TPH1, PALM, XPNPEP2, MISP, TM4SF20, CDIP1, RUNDC3A, GFRA3, NCAM1, DAO, MAB21L4, IRS2, PTPRH, TMEM72, MAPK12, KANK3, ITGAL, CCDC170, LYNX1, SSTR3, TDRD10, CLCNKB, IL2RG, CROCC2, HOMER3, GAP43, PDE6B, FKBP1A, NDN, GPBAR1, GAMT, PLAAT4, CORO7, AAK1, SMPD1, FLNA, RCAN2, LAG3, CDHR2, PLXNA2, SVOP, ROBO3, GMFG, SCGN, MED12L, P2RX2, CACNA1A, TMPRSS6, PYY, UCN3, MS4A1, IGF1, GREM2, SLC2A13, TNFSF13B, CADM3, SECTM1, GUCA2A, RXRG, FOLR2, FBXO33, CLEC10A, NRXN1, CYGB, TRIM40, HSH2D, CA4, PDE1B, AIF1, HLA-DMB, ABCA9, KLF2, OTOP3, FOSB, CES2, SST, ZBTB46, KLF6, COL2A1, HIF3A, TNFRSF13B, LILRA4, SYNPO, CNR2, ASB2, BTLA, ABI3, UNC5C, PIM1, WAS, TBX10, SPINK2, B3GALT5, JAM2, MXD1, PRKCB, SLC52A1, CILP, CLCNKA, PPP1R14A, NES, VAV1, EBF4, TBC1D10C, TMEM140, PTCRA, ANGPTL1, LRRN2, ADORA3, SIPA1, CLDN15, MPV17L, SELPLG, CD96, TBXA2R, GALNT16, FCRL6, C1QL1, MT1H, LGI1, PCK1, SAMHD1, TMEM121, NTN5, PSTPIP1, TMEM45B, SCTR, KIF3B, P2RX5, TTC7A, AIRE, TSPAN4, NOCT, HERC5, SYNGR1, GSTM3, C1QTNF2, NAALADL1, CES1, ACHE, BDKRB1, HLA-E, CD177, OLFML3, GUCA2B, SCG2, TAF3, NPTXR, HMCN2, SPIB, C16orf89, CCDC80, ARHGAP9, SULT1A2, KCNK6, LGALS2, ITIH5, GIMAP1, C2CD2L, ADAM22, SCNN1G, CALY, TPSAB1, PKD1L2, LST1, RRAD, RASL10A, CLEC3B, SEMA6C, CNTFR, CD226, MT1X, PTPRN, TEF, PER1, TPSD1, NKG7, GP2, XKR4, CARMIL2, LAPTM5, ERAP2, FILIP1, FCGRT, TRPM6, CIB2, CNGA1, PMP22, SSTR2, CCDC69, CTSW, SYP, P2RX1, THRB, VPREB3, ARHGAP30, CERS4, PTN, RNASE6, SCN7A, GGTA1, RCAN1, ABCD1, CD3E, TPM2, LPAR1, PHLDB3, ACAP1, CCDC152, EZR, BCO2, SLC6A19, TP53INP2, MYO15B, TNFRSF1A, MILR1, CLIC5, AK1, RBM38, ZBTB20, KCNJ3, UBC, TCEA2, IL32, HLA-DOB, ZNF385A, DIRAS1, B3GNT7, ABCA8, COL6A2, CD163L1, CPVL, MS4A7, STAT4, CIDEC, LGALS9B, HAP1, TMCC3, JUND, TTC22, NCF1, GLTP, GFRA2, SPI1, HCST, ANK2, GNAZ, PACSIN1, GLIPR2, GPIHBP1, TMEM266, SDCBP2, ARHGAP15, VSTM4, TSC22D3, FDCSP, PGLYRP2, LTC4S, NCCRP1, POLR2J3, LYRM7, DPT, SCG3, KCNH6, FCER2, XDH, CD209, APOC1, BCAM, PTH1R, RCN3, HABP2, POMC, IL6R, HRK, PNMA8B, IGLL5, ACOT8, ADCY5, RTL5, BATF, INSL5, CXCL14, KCNJ6, CLEC4F, C3, ZBP1, GNLY, AQP8, FAM107A, IGSF6, SPEG, CHGB, TCN2, LRRC17, SCN3B, WNT10B, LTBP4, REEP2, BST2, CYP27A1, NSG2, FCRLA, DLG1, MT1G, NACAD, RASGRP4, TTC28, RNF112, LYVE1, LTK, ADAMTSL4, SLC2A5, SLC25A34, WIPF2, TMEM150B, NLRP1, HSD17B14, CD7, MPP2, SNTA1, BEX1, FXYD1, EGFL7, LDB3, SELENOP, RBP5, TMC8, OPTN, CHP2, CXCL13, KCNK15, PLEKHO1, PLA2G12B, ENPP6, EFEMP1, PEAK3, ZNF512B, PPP1R16B, RNF150, CRIP2, CCR10, TLCD2, CHAD, MAP4K1, CLEC4G, ABCG2, HLX, CREB3L3, CFD, SLC5A12, MS4A2, MRGPRF, CCBE1, ACY1, MEI1, C1QTNF12, PLB1, YPEL4, CCDC8, IGSF10, PDLIM2, ADA2, MT3, BLK, CYRIA, DUSP15, C3AR1, CD300LF, CRYBA2, ADH1B, LRCOL1, CALB2, EDN3, NEGR1, GIPR, SLITRK4, UCHL1, MUC12, MFAP4, IGFBP6, LSP1, KLRD1, SLC37A2, GNGT2, INKA1, HHLA2, LYPD8, ABCA3, TCL1A, LAT2, C1orf162, CDH23, GCG, RAB37, TPSB2, CA7, LY86, GNG2, ABI3BP, MARCO, FABP4, ARHGAP45, ANPEP, LRRC1, ZG16, TRPV2, UGP2, CAMK2N1, ELANE, SLAMF1, CPNE5, NOS1AP, IGSF9, PTGDS, PPP1R1A, GIPC3, MAP6, AKAP19, TTR, GRIK5, CDHR5, SEC62, BEST4, STAP1, TNXB, DUSP26, CRYAB, SIGLEC1, CATSPERG, MT1M, KCNF1, MS4A6A, CYBA, PAX4, SIT1, RENBP, EPHB6, C8orf34, SCNN1B, GZMA, KIF5C, CST3, ZNF385D, TMEM82, SSC5D, ITPKA, RUNX3, GLOD5, RYR1, NEUROD1, SCAMP5, C11orf86, TIPE3, DCLK1, SLC2A6, SLC7A7, LIMD2, C9orf78, CEACAM21, MIDN, NR5A2, TMEM120A, KCNK3, GPX3, RASSF4, SIGLEC11, PLEKHG2, LILRB3, TNFRSF18, LILRB1, TRIM15, TIPE2, SCNN1D, GPR155, SELENOM, GCNT2, POU2F2, CD36, APOE, TCEANC, RGS11, RBM47, KLHDC8B, CAVIN1, VAMP5, CSF1, LTB, POU5F2, TNFSF10, STAB1, ADAMDEC1, ZBTB16, HVCN1, CMKLR1, ZAP70, PDZD4, DUSP5, RBPMS2, HLA-DMA, RASGRP2, CDKN2B, PRELP, PLIN4, C1QC, SPTBN4, PIANP, PCSK2, SIGLEC8, SYT5, STK32B, CTSG, VRK3, CEACAM3, ANKRD13A, LRRFIP1, AP1B1, SUGCT, ENTPD1, MAL, SEMA3D, CD8B, ACP5, CAVIN2, HYCC2, DOK2, SLC30A10, HS6ST1, EHD1, GLDN, TLE3, GZMM, ICA1L, GPR82, CPLX2, C1QA, MYOM1, SLC5A11, NHERF1, PLAAT2, ZNF821, RAB34, LGI4, PDE6A, EMILIN1, CBX6, STMN4, CNRIP1, ITGAM, SGK1, OGN, ANKRD44, ASPA, DES, LRFN1, VWA5B2, MAF, COLEC12, PGM5, SALL2, MT2A, CD19, LMOD1, ADAP2, A2M, RHOH, NFAM1, PTPRR, CLEC9A, RIMS4, CD22, MAVS, SLC51B, MYL3, HSPB6, LMX1A, PCSK1N, TMEM130, ITIH3, ABLIM3, ABCA6, CCL21, MS4A8, MPEG1, RAB3IL1, DPEP2, PRSS36, PNLIPRP2, LRRC4B, ESPN, FOXP2, CLCN2, CMA1, FEV, ERLN, COX7A1, TMEM253, TCF4, F10, PLTP, FXYD6, GCNT3, PCOLCE2, CCL19, CA11, CIROZ, RELN, GSTA1, PDZK1, CYTH4, CRK, PYGM, CHRDL1, HLA-DPB1, CD6, CD14, PLA2G4C, HLA-DOA, IL34, MEP1A, MYBPC1, NUCKS1, CD69, CCDC200, ALDOC, MMP25, MYO1F, MMP17, ZNF334, BAZ1A, PAX5, CSPG4, RGMA, TINAG, OTOP2, ZEB2, IL3RA, SEMA3E, TAMALIN, GFRA1, KIF1A, NLGN4X, TGFB1I1, NEURL3, CCL23, RERGL, ASPG, TMEM127, RAPGEF3, CD2, MRC1, PTAFR, ZYG11A, DGCR6, CD27, NMUR1, RARRES2, CYS1, CCND3, SLC22A17, EMCN, TCF23, CCL5, GGT5, CD3D, NR3C1, CHST12, ADAM33, ICAM2, SRRM3, AKR1B1, CSF2RA, KRT15, CHST10, AK5, FCRL1, CPA2, AXL, PPM1K, CST7, RXFP4, EMP3, PLAC8, MYO1G, PEX26, MOGAT3, NGFR, BST1, SPECC1L, GSTM5, TSPAN32, FMNL1, C14orf132, RGL1, TMEM171, DPP6, PNPLA7, GRIA4, TRPV3, SLC25A23, CHI3L2, PRIMA1, LY9, WIPF1, NIBAN3, FADS6, MUC3A, SLC19A3, HPGD, CLDN5, PRRT2, FAM131A, MEIS2, PRF1, GATA3, ITPRIPL1, BCHE, DSCAML1, CD74, EVL, CD300A, MOCS1, LYL1, ZNF429, SLC15A1, JAML, ACKR1, ALPI, MYL9

Column: Table_6.xlsx-cl6-gene_name-cluster4
Caption: Click here for additional data file
Genes (881): RHBDF1, EREG, PARD6B, NOTCH3, PLOD2, CSF2, IL6, PLCL1, CBX2, ITGAX, PCDH7, IFITM1, RGS1, MMP3, ICOS, OSCAR, CDH13, COL15A1, CXCL2, ANTXR1, HTRA3, NXN, HAVCR2, G0S2, COL11A1, SNAI1, LY6E, PRRX2, RASL10B, CCL20, HECW2, NALF2, ADM, HCAR2, CNN1, LRP3, RBPMS, NPR3, ST3GAL1, CLDN1, TRO, LBH, ANKRD10, SLC35D3, COL10A1, LDLR, STARD13, RGCC, LIF, MRC2, ISM1, LOX, CD70, CDH6, BATF3, HSPB8, ANOS1, MAP1B, GRM8, UGGT2, MXRA7, SEMA4C, ADAMTS1, MEIS1, PPP1R18, CXCL5, PRNP, GNG11, EML1, SPSB1, TNFSF11, ISLR2, TGIF2, ERRFI1, ENOX2, TGFB2, SIRPA, OAS2, EGR1, AP1S2, MFAP2, RTL8B, PLEKHA4, RASL12, FJX1, MAP7D3, CD248, IER3, ZNF667, ADAMTS14, PRSS33, FADS1, EXOC2, UBTD1, STC2, NCOA7, KRT6B, VMP1, EFS, FLNC, YAF2, CTF1, IQCJ-SCHIP1, IGFBP5, ZNF853, COL24A1, SPRED3, PDCD1LG2, CLEC5A, HSPA12B, RIPOR1, S100A8, HEY2, APOLD1, GALNT18, SLC6A6, CEP170, AQP9, VSNL1, PLK2, NRP2, SLC4A11, FKBP10, PIP4P2, PJA1, COCH, CDK14, GYG1, JAZF1, LSAMP, FADS2, THBS1, IFI44, HSPA6, COL5A2, BMERB1, EGFLAM, S100A9, RYR2, B3GALNT1, HTRA1, EGFL6, NMNAT2, SFRP4, LAMA4, IGFBP7, DCUN1D3, CRISPLD1, COL1A1, TUB, TUSC3, CORO1C, PHLDB2, FAM89A, TSPYL5, MMP1, CTSL, GEM, SPRY4, NCKAP5L, ENOX1, TTC7B, BDNF, CCDC71L, PFKFB3, PALD1, FCGR3A, CBX4, CEL, HEYL, RHEBL1, OSM, DGKG, LARGE2, PPP2R2C, TCEAL4, TMEM74B, GLI3, LILRB4, ITGA1, GADD45B, FAM20A, MYEOV, CD109, SLC2A3, PXDN, CCDC136, ELOVL5, KLHL5, SRGN, TIMP2, MMP13, CDKN2A, ARHGAP10, RAB31, PTGES, LAMC1, SYNPO2, ATG9B, HOXB3, A4GALT, TBC1D4, TGFBR1, LEF1, DNAJA1, GJA1, MYADML2, GUCY1A2, HSPB7, FSTL3, CXCL9, SAP18, POU5F1B, ACTG2, IL23A, RAP2B, IL17A, MMP14, ARHGEF25, GNA12, LHFPL6, CPXM2, KCNJ15, PRR16, CERCAM, CPT1C, CCL2, SLC25A32, DUSP10, MEDAG, ADAMTS12, PPFIA2, H2BC18, FPR1, MSC, GFPT2, VWDE, CXCL3, CDH5, GAS1, SEMA3A, CCL18, SLC2A1, OSMR, TMC7, FGF14, MX2, PHF11, SOX17, PLA2G7, DUSP14, ESM1, CALD1, FIBIN, MAB21L2, PHACTR3, DKK3, SOCS3, NLRP2, GUCY1A1, HECW1, CPAP, SKA3, CCL4, CEACAM6, SLC35B4, ITGA5, FBXO17, PRAME, MAP1A, FBN1, CRMP1, IL1RAP, MED4, ARL4C, FN1, HBEGF, DNM3, ADCY2, DEGS1, CD300E, ALKAL1, LTBP2, HSD11B1, NNMT, CALU, PACC1, APLN, VASN, TREM1, LZTS1, RSAD2, DTX3, ITGA11, EPOP, CEP72, RBMS1, DIPK2B, SLC13A3, HOPX, SFRP2, SOD2, SERPING1, FBXO41, PIWIL1, ILDR2, C5AR1, GULP1, GPR180, NR2F1, BRD7, GNB4, GLT8D2, ISLR, RUSC2, SERPINF1, FAP, DOK5, BCL2A1, ZNF469, CDH11, ZFTA, TCFL5, MYLK, C1R, CLDN16, CHSY3, HMGA2, ITPRIP, CCN2, COL6A3, AMPD2, GPX8, CFL2, THBS2, SPON2, SLC4A3, SCUBE3, GPR173, THEMIS2, KIF26B, ELFN1, PRDM1, CST1, SMO, CACNA2D1, NLGN4Y, LIMK1, CXCL10, COL8A1, CHST11, CDC25B, NEXN, ADAMTS6, POLR2K, HAND2, CEBPB, TAFA5, HDGFL3, FAM216A, AMOTL1, SLC6A14, LDLRAD3, APBA2, GPR84, QKI, SGCD, GPX7, PALLD, COPS8, ADGRL4, LRCH1, ZNF117, OSER1, ZSWIM4, TMEM200A, GLI2, AZGP1, POGLUT2, COL22A1, IL1A, DNM1, AEBP1, PTPN12, ACKR3, C12orf60, CSF3, LOXL1, BGN, FANCB, SOX11, DNAJB5, SHISA2, NOTCH4, TNFAIP6, ANGPT1, KCNK9, TSHZ3, FGF7, DSC3, CH25H, ARHGAP23, SPTBN5, COL4A1, STC1, ZNF280B, ITGBL1, SPOCK1, TACSTD2, EDNRA, MAP7D2, ASIC1, DNTTIP1, ZNF267, FYN, POSTN, RHOJ, JUNB, IFITM2, FSCN1, FCGR2A, MOSPD1, CNIH3, LMCD1, OBI1, DNAJA2, HDIP1, CCDC3, RIN2, PDLIM3, FLT4, EVC, ADAMTS2, CCL17, ELOC, ADGRF4, THBS4, MAP3K20, ATP11A, EFHD1, FOXF1, RHBDF2, TSPAN9, SYNDIG1, SPP1, WT1, PMAIP1, NTM, EFEMP2, CDK8, WASF1, ATP10A, PGF, NDRG4, SGIP1, PILRA, ADAMTS4, ACAN, FILIP1L, CXCR4, TMEM45A, ACSL4, BCAT1, HMCN1, SDC2, MDGA1, ANGPTL2, TMEM47, MTMR6, C11orf96, MXRA8, TLR2, MYH10, PCP4, WWC2, HIP1, P3H1, LRRC15, FNDC4, COL6A1, RBP1, MAFF, CDR2, LILRA6, DDIT4, EPSTI1, RSPO3, PTGER3, RDH10, ECM2, NFIL3, CTLA4, IL1RN, TMEM204, MAGED2, EPHB1, NCAM2, WNT11, ATP6AP2, NAMPT, JPH2, WNT5A, FBLN5, OLR1, LATS2, PIPOX, SCARF2, EHD3, TGM2, TDO2, HOMER1, FCGR1A, NOD2, TNFRSF11B, RAI14, ATP7B, LRRC37A3, NFE2L3, SELE, HS3ST3A1, GPR161, LRRC32, ZNF532, TNS3, MX1, SPARC, SLC7A11, RARB, WNT2, FLT1, DDR2, NKD2, ST3GAL6, GOLGA7B, HSPA1B, IRAK3, TRPM2, DCN, NR4A1, TNFRSF12A, ASPN, ANGPT2, SERPINH1, MITF, COL5A3, CLMP, FAM219A, EVC2, KCNE4, NKX3-2, TRPC4, SYT11, OSGIN2, TMOD2, GAL, COL12A1, FBLN2, IGFBP3, GLRB, CSRP2, ROBO1, USPL1, CD86, PHF20L1, KCNAB2, RAB29, MSR1, SCRN1, LUM, SLC11A1, SNAI2, INHBA, TIE1, PTGS2, AKAP12, AMOTL2, TMPRSS3, CHRDL2, MPDZ, ARMH4, HSPH1, MSRB3, EVA1A, OLFML1, MMP11, RNF217, FBXL2, B4GALNT1, PAM, CXCL8, RELT, STMN3, NUAK1, LGI2, HAPLN3, ST6GALNAC5, GPR176, CCL3, CSGALNACT2, ZIC2, NR4A2, ANXA5, PARVB, PLS3, UFM1, MGP, CDR2L, HELZ2, NAV3, SPART, IKBIP, MAFG, USP35, MYOM3, TLX1, AREG, PCOLCE, FBXL7, C17orf67, ETV1, TMSB15A, SAA1, S1PR3, CALHM5, GJC1, THY1, DACT3, TGFB3, ABLIM2, CMTM3, SIX4, SLC1A3, PDX1, OLFML2B, C1S, P2RX7, CFAP74, MMP16, ADAMTS10, NPL, ZFP36, ACTC1, TH, TEX30, TMEM255B, GLIS2, PPP1R3D, PELO, ADPRH, CTHRC1, PLA1A, FCER1G, AMIGO2, WWTR1, TWIST2, CHST14, STRA6, PEA15, CRABP2, NCF2, IRS1, INHBB, RGS16, MAN1C1, CORIN, KCNMB1, LGALS1, TWIST1, C3orf80, GREM1, SMKR1, HCAR3, IL11, MACC1, RDX, STAU1, RNF216, SLC6A20, ROBO4, ALDH1L2, VEGFC, CTSV, CYRIB, COL9A1, SIM2, TPST1, LAYN, TNS1, OXTR, CD83, SULF2, EGR3, VGLL3, GNG4, FAM110B, MATN3, STX2, CCDC102A, MEX3A, EFNB2, PLXDC1, ATF3, IRAG1, OTULIN, JAM3, CHST3, KCNJ8, ZNF697, PCDH17, IL1B, TNC, BICC1, HDAC9, SDS, PMEPA1, BTBD19, BCL6B, KRT23, VIM, GPR4, FOLR1, CXCL1, SPHK1, MMP2, COL5A1, PLSCR1, SULF1, DUSP2, NEU1, GABRE, HOXB4, VCAN, KIAA1755, PLAUR, IFI44L, ADAM19, TOX3, PI3, RAP2A, CCZ1B, PDGFC, MAGEH1, GUCY1B1, CHN1, FSTL1, GRHL3, GPALPP1, ANXA6, RND3, MYH11, ETV5, STARD3NL, FNDC1, PDE1A, MRAS, RASSF8, LAMA2, SERPINE1, FGFR1, PRDM6, KCNH2, MCAM, MOCS3, PCDHB16, COL7A1, ZMYM5, ACTA2, ODAM, RFTN1, STK3, EPHA2, CLIC4, BHLHE40, GPNMB, P4HA3, IL24, DUSP1, AFAP1L1, C4BPA, RNASEH2B, CKMT2, ELN, PLN, PLAU, LAMP5, ALPK3, MAPRE1, NR4A3, KIRREL1, SERPINE2, SMIM10, SALL4, CHI3L1, ASAP1, MXRA5, CST2, ITGA7, SRPX2, SPINDOC, FSIP1, UBE2E2, OR51E1, PDPN, IFT52, MZT1, FEZ1, CD40, ZCCHC24, MAP3K7CL, GAS7, NLGN2, ETNK2, JCAD, SLC9B2, FUT1, SHISA4, TFPI2, CRISPLD2, COMP, FRMD6, CAPN6, PDGFB, DIO2, TREM2, CXCL6, PRRX1, WWC3, CCN1, RGS4, SLC38A11, SMARCA1, PIEZO2, CEP112, TAGLN, SFTA2, APOL4, TIMP3, MOV10L1, VEGFA, YAE1, SERPINB9, SIGLEC9, DZIP1, LARP6, COL27A1, TSPEAR, OLFML2A, COL4A2, OSTM1, SYDE1, CDH2, AHNAK2, PLXNA4, ADAM12, KIFC3, FERMT2, OLFM2, OSBPL2, KCTD6, L1CAM, TANGO6, RGS2, CLEC4E, DPY19L2, LOXL2, COXFA4L2, TSHZ2, CREM, GJA4, IFIT1, NEK3, COL1A2, COL9A3, EPDR1, FKBP7, NOX4, ADAM8, COL3A1, PDGFRB, CCN4, CTSK

Column: Table_6.xlsx-cl6-gene_name-cluster_5
Caption: Click here for additional data file
Genes (541): TMEM236, ACACB, SLC25A48, EXOC3L4, PLCL2, MMP15, LDLRAP1, LGALS9, MAP3K11, POLR3H, ZER1, RILP, ZNF395, CDC42BPG, CEACAM16, ETFDH, EMC9, GALNT12, RPS6KA1, FBLIM1, TMEM37, BCAT2, CPEB3, MT1E, ZNF500, ATP2A3, BORCS6, LDHD, ABHD18, NAPRT, IL17RE, GDPD3, NAAA, VSIR, CALM3, FUT2, SULT1B1, TMEM63B, STBD1, PLCD1, FOXA3, ETHE1, FBXW5, HSD17B8, NME3, PXMP2, RABAC1, TNFRSF14, TMEM120B, SORBS3, CHCHD10, TRPM4, INSR, ARHGAP33, MPI, S100A14, PRADC1, ACBD4, DNAJC4, TUBAL3, NUDT18, ANXA2R, PDK2, TJP3, GPRIN2, CTSD, PHETA1, MED18, SH3BGRL3, DDTL, INAVA, MYO7B, ANAPC15, SPACA4, BAD, SOWAHA, TMEM175, KLKB1, TTC36, SMIM32, VAMP8, C2orf72, FAM53B, UBXN11, CKB, RHOC, FRMD3, MCRIP2, SMIM5, ZNF784, CYB561D2, MAP3K14, ASAP3, MTHFR, COX4I1, MRPL28, ACO2, NDUFS7, NFIC, OSGIN1, PADI2, SACK1G, EXD3, MAGIX, ZNF793, APOBEC3C, MOGAT2, TTC38, SIRT6, TTC39A, CARD16, AGPAT2, KIF19, APOBEC3F, SGSM2, UBA7, DEGS2, VSIG2, MRPL23, TOMM40L, IL18, TRIM14, SEMA6A, ARHGEF26, CNFN, ATG4D, GGT6, PIK3CD, SACK1E, GCHFR, ADH1C, R3HCC1, P2RX6, TMEM219, CARNS1, DNAJC17, SPINT1, KLRB1, MAP2K2, HECTD3, BAIAP3, MROH7, AMN, PEX11G, DENND2A, FBXL15, BCO1, SCN9A, B3GNT8, PKIB, MAMDC4, MIGA1, PMM1, HBA2, SEC14L5, PAOX, TPRG1L, KLC4, EDF1, SLC29A4, ZBTB48, FAM3D, FUOM, CES3, C1orf210, NEU4, RNASE1, KIAA2013, APC2, TMT1A, DHRS4L2, HPS1, TNIP1, NDUFV1, CHST5, PHGR1, C12orf57, TXK, LHPP, RAB17, MGAT1, CYP3A5, TPRN, SLC39A5, STARD10, BTNL8, B3GALT4, ANKS4B, CIB1, TMEM54, APOBR, NEURL1, KIAA0513, NDUFA10, FMO5, INPP5J, MIGA2, PLCE1, MAOA, C19orf33, NR1I3, ZNF580, SESN2, TRPV1, ZNF219, SGK2, TRIM36, TAX1BP3, COQ6, HPCA, C22orf15, AP3S2, LGALS4, TMEM220, UGT2B7, MUC1, CDC42EP5, NDUFA3, YJEFN3, CD160, AKNA, MPDU1, WASHC1, B3GALT1, ZFAND2B, ZFYVE27, ADRB1, MYL5, HEXD, ARHGEF16, ECI1, GPN2, CD207, MRPL27, PLEKHG6, ACVRL1, NHERF4, TLR3, SFN, TINCR, PGPEP1, CTC1, CHST6, ACOX1, MRPL54, ENTREP1, NCOR1, ENDOD1, HSD17B2, KRT19, SCRN2, VILL, FBXW4, D2HGDH, PPARGC1A, SH2D7, SLC66A2, ENTPD8, ZNF397, GSTZ1, EPN3, MYCBPAP, TAT, KCNG1, CCL15, ECHDC2, ANKRD9, RAB27A, BCL2L14, ATG16L2, NDRG2, EIF4EBP2, MTFR1L, ACAD10, SAT2, BLOC1S1, NPY4R, CAPN5, ACADS, SULT1A1, MAGI1, BTN3A2, PDCD4, PHPT1, SMPD3, ARRB1, NBL1, SLC30A4, NKX2-2, SLC49A3, MSRA, IKZF3, RAB3B, DMAP1, TMEM106C, GSN, ADGRB2, FUT6, SLC25A45, SLC67A1, PPP1R14D, EPHX2, HADHA, BPNT1, UQCR10, TRMT9B, MKRN2OS, AQP7, HINT2, MOV10, MMP24OS, ARAF, LENG9, BAIAP2L2, ARMH1, CAMK2B, VPS37B, ATP6V0A1, TENT5A, TCIRG1, MAST3, CXCL12, FABP1, SIGIRR, DOCK5, ENTPD5, HGD, AOC1, RETREG1, ERN2, P2RX4, CRAT, SEMA4G, RHOU, LAMTOR4, SLC44A4, CBLC, DCAF11, PHYH, TESK2, TST, IL17RC, CLU, SLC25A1, ARRDC4, HOXB13, CACNA1F, EMILIN3, GSTM4, PRELID2, FAM151A, ACSS2, KIAA0319L, MRPL41, ENHO, CISD3, ATP5F1D, TMUB1, KIF13B, ZNF672, MMP28, TXN2, NUDT16, SHD, ARSA, SFI1, VIPR1, TP53I13, AGFG2, CAPN13, ATP6V0D1, FGFR3, CLUH, NRAP, GPR55, PRAC2, FKBP2, GFER, DISP2, TBC1D22A, METTL16, MYH15, NEDD4L, DHDDS, DGAT1, MVP, ADIRF, RAD9A, BBIP1, CFP, TM4SF5, SLC26A2, SRSF8, RSKR, MPND, ATP5ME, CRIP1, CXXC1, GALM, SHROOM1, ITPK1, SEMA3B, AURKAIP1, RPL10L, MFSD6L, RFX6, UQCRQ, TSPAN7, S1PR4, ZMYND15, YBEY, SIDT1, ACSF2, FAM229A, C6orf136, NDUFB10, FXYD3, GFOD1, EPN1, TSPAN1, SH3BP1, RAPGEFL1, REEP4, TDP2, IFT122, COMTD1, GRIN2A, TMEM256, AKR1C1, ANKRD24, SH2D6, RTF1, CAPNS1, CCNDBP1, HDHD3, MATK, CACFD1, BCAS1, PRR13, PRSS8, TMT1B, CPM, GPER1, E2F2, NOXA1, RECQL5, NR1H3, TMEM63C, COQ4, PDE11A, DPM3, CDC42EP4, RIOK3, ETFB, EMG1, SCIN, ECHS1, HADH, GAL3ST1, IL11RA, ACP2, NKX6-2, TAF5, SDSL, AKR1C2, ZZEF1, PPP2R3A, CKMT1A, CATSPER2, NDUFB7, FGF9, HMGCL, TTLL6, LAMA1, NANS, SYCE1L, MT1F, USF1, GPT, HAAO, RAB26, MYO1C, EPHA10, PIGR, ACOT11, HSD11B2, CYP2J2, THAP7, SCGB2A1, GGT1, MZT2B, UQCRC1, SIDT2, TMC4, LRRC75B, ALKBH7, OCEL1, CYP4F12, CLDND2, CIRBP, LPIN3, DRC12, DCST2, PKLR, TCEA3, GBP2, RGS9, ANKRD40CL, SLC66A1, CCHCR1, PPP2R5E, GPA33, AMPD1, WFDC2, MARK2, PTK2B, ISX, GP9, SMIM22, PRKCZ, SLC13A2, GFI1B, CLDN7, PHYKPL, SLC9A1, VAMP2, CPTP, ATP5PO, PDE9A, FUCA1, SLC6A7, STAP2, ADGRL1, INPP5K, LIPH, MYO1A, ACE, FHIP2B, MPST, RXRA, IL1R2
